Paper: PMC11172925
Source: Rummagene, which extracts columns of genes from supplementary tables. Genes are given as human symbols even where the study used another organism, and not in the table's order.

Column: ijms-25-05943.nxml-Table_2-Simulated_Human_Disease
Genes (13): MIB1, WDR62, TNNI1, HAS2, PAK1, FOXC1, PKD2, PKD1, ACVRL1, SEMA3F, NFATC1, DAND5, PITX2
